Gene lists read by software from the paper's tables and supplementary files (Rummagene). Names were converted to human gene symbols, whatever the organism studied; row order is not kept.

Genes (2328): AAGAB, AAMP, AARS1, AARS2, AATF, ABCE1, ABCF1, ABCF2, ABHD14B, ABI1, ACADVL, ACAT1, ACAT2, ACBD3, ACIN1, ACLY, ACO1, ACO2, ACP1, ACSL3, ACSM3, ACTA1, ACTA2, ACTB, ACTC1, ACTG1, ACTG2, ACTN1, ACTN4, ACTR2, ACTR3, ADCY10, ADGRE2, ADH5, ADRM1, ADSL, ADSS2, AEBP2, AFF1, AFF4, AFG3L2, AGK, AGPAT3, AGPS, AGTRAP, AHCY, AHCYL2, AHNAK, AHSA1, AIFM1, AIMP1, AIMP2, AK1, AK2, AKAP1, AKAP8, AKAP8L, AKAP9, AKR1C4, ALB, ALDH18A1, ALDH1A1, ALDH1A2, ALDH1B1, ALDH2, ALDOA, ALDOC, ALG3, ALG5, ALKBH5, ALYREF, ANK1, ANKHD1, ANKMY2, ANKRD17, ANLN, ANP32B, ANP32E, ANXA1, ANXA11, ANXA2, ANXA5, ANXA7, AP1S1, AP2A1, AP2B1, AP2M1, APEX1, APLP2, APOBR, APOE, APOO, APRT, ARCN1, ARF3, ARF4, ARF5, ARFGAP1, ARFGAP2, ARFGAP3, ARFIP1, ARHGAP18, ARHGAP6, ARHGDIA, ARHGDIB, ARHGEF1, ARHGEF2, ARID1A, ARID3A, ARID4A, ARIH1, ARK2N, ARL1, ARL15, ARL6IP1, ARL6IP4, ARMC6, ARPC1B, ARPC2, ARPC3, ARPC4, ASF1A, ASH2L, ASNS, ASPH, ATAD3A, ATF6, ATF7, ATF7IP, ATG4B, ATIC, ATL3, ATN1, ATP1A1, ATP1B3, ATP2A2, ATP2A3, ATP5F1A, ATP5F1B, ATP5F1C, ATP5IF1, ATP5MF, ATP5MK, ATP5PD, ATP5PF, ATP5PO, ATP6V0A1, ATP6V0D1, ATP6V1A, ATP6V1B2, ATP6V1E1, ATP6V1G1, ATP6V1H, ATP8B2, ATXN2L, AURKA, AZGP1, B2M, BABAM1, BAG2, BAG3, BAG4, BAG6, BAIAP2, BAIAP2L1, BAK1, BANF1, BAX, BAZ2A, BCAP31, BCAS1, BCAS2, BCAT1, BCCIP, BCL2L12, BCL2L13, BCL7C, BCLAF1, BCOR, BCORL1, BCR, BHLHE40, BID, BLM, BLMH, BLOC1S2, BLOC1S3, BLVRA, BLVRB, BLZF1, BMS1, BNIP3, BOD1L1, BOLA2, BOP1, BORCS6, BRAT1, BRD2, BRD8, BRD9, BRK1, BROX, BSDC1, BSG, BST2, BTF3, BTK, BUB1B, BUB3, BYSL, BZW1, BZW2, C12orf43, C1QBP, C1orf116, C1orf216, C1orf50, C1orf52, C6orf47, C8orf33, C9orf40, C9orf78, CACTIN, CACYBP, CAD, CALB1, CALM1, CALML5, CALR, CALU, CAMLG, CAND1, CANX, CAP1, CAPG, CAPN1, CAPN2, CAPNS1, CAPRIN1, CAPZA1, CAPZA2, CAPZB, CARHSP1, CARS1, CASC3, CASP14, CASS4, CAST, CAT, CAVIN1, CAVIN2, CBFA2T3, CBX3, CBX4, CBX5, CCAR1, CCAR2, CCDC12, CCDC124, CCDC174, CCDC47, CCDC50, CCDC6, CCDC8, CCDC82, CCDC86, CCDC9, CCDC97, CCNA2, CCNB1, CCNDBP1, CCPG1, CCT2, CCT3, CCT4, CCT5, CCT6A, CCT7, CCT8, CCZ1B, CD2AP, CD2BP2, CD320, CD47, CD59, CD63, CD68, CD81, CDAN1, CDC20, CDC37, CDC42, CDC42EP4, CDC50A, CDC5L, CDC73, CDCA3, CDK1, CDK11B, CDK2, CDK5RAP3, CDK6, CDKN2AIP, CDS2, CDSN, CDT1, CDV3, CDYL, CEBPB, CENPC, CENPF, CENPT, CENPU, CEP170, CEP43, CEP55, CEP72, CEP85, CERT1, CETN2, CETN3, CFDP1, CFL1, CHAF1A, CHCHD3, CHCHD4, CHD1, CHD2, CHD4, CHERP, CHLSN, CHMP4B, CHMP5, CHMP6, CHORDC1, CHP1, CIAO1, CIAO2A, CIAPIN1, CIRBP, CISD2, CIZ1, CKAP2, CKAP5, CKB, CLCC1, CLIC1, CLIC2, CLIC4, CLIC6, CLINT1, CLIP1, CLNS1A, CLPTM1, CLSPN, CLTA, CLTB, CLTC, CLUH, CMAS, CMBL, CMPK1, CMTR1, CNBP, CNDP2, CNN2, CNOT12, CNOT3, CNOT4, CNPY2, COA4, COA7, COASY, COIL, COL1A1, COL1A2, COLGALT1, COMT, COPA, COPB1, COPB2, COPE, COPG1, COPG2, COPRS, COPS3, COPS4, COPS5, COPS8, COPZ1, CORO1A, CORO1B, CORO1C, CORO7, COX17, COX20, COX4I1, COX5A, COX5B, COX6B1, COX7A2, COXFA4, CPEB4, CPOX, CPSF3, CPSF6, CPSF7, CRAMP1, CRB1, CREBBP, CRELD1, CRK, CRKL, CROCC, CRYZ, CS, CSDE1, CSE1L, CSK, CSNK2B, CSRP1, CSTA, CSTF2, CSTF2T, CSTF3, CT45A10, CT47A1, CTCFL, CTNNA1, CTNNB1, CTNND1, CTPS1, CTSB, CTSC, CTSL, CTTN, CUEDC2, CUL2, CUL4B, CUTA, CUX1, CWC15, CWC22, CXXC5, CYB5B, CYC1, CYCS, CYP11B2, CYP51A1, CYRIB, CYSTM1, DAB2, DAD1, DAP3, DARS1, DARS2, DAZAP1, DBI, DBN1, DBNL, DCAF7, DCAF8, DCD, DCP1A, DCTN1, DCTN2, DDB1, DDI2, DDIT3, DDOST, DDX1, DDX17, DDX18, DDX19A, DDX21, DDX23, DDX24, DDX27, DDX39A, DDX39B, DDX3X, DDX3Y, DDX4, DDX42, DDX46, DDX5, DDX50, DDX51, DDX59, DDX6, DECR1, DEFA1, DEK, DENR, DFFA, DGAT1, DHCR24, DHCR7, DHPS, DHX15, DHX16, DHX29, DHX38, DHX8, DHX9, DIAPH1, DIP2B, DIS3, DKC1, DLAT, DLD, DLGAP4, DLST, DMAP1, DNAAF5, DNAJA1, DNAJA2, DNAJB1, DNAJB11, DNAJB12, DNAJB2, DNAJB4, DNAJB6, DNAJC11, DNAJC14, DNAJC2, DNAJC21, DNAJC7, DNAJC8, DNAJC9, DNM1L, DNM2, DNMT1, DNPH1, DNTTIP2, DOK1, DPF2, DPP3, DRAP1, DRG1, DSC1, DSG1, DSP, DSTN, DUS3L, DUT, DYNC1H1, DYNC1I2, DYNC1LI1, DYNLL1, DYRK3, EBNA1BP2, ECH1, ECHDC1, ECM1, ECPAS, EDC3, EDC4, EDF1, EEA1, EED, EEF1A1, EEF1B2, EEF1D, EEF1G, EEF2, EFHD2, EFTUD2, EGR1, EHBP1L1, EHD1, EHMT1, EHMT2, EID1, EID2, EIF1AY, EIF1B, EIF2A, EIF2B1, EIF2B2, EIF2B4, EIF2B5, EIF2D, EIF2S1, EIF2S2, EIF2S3, EIF3A, EIF3B, EIF3C, EIF3D, EIF3E, EIF3F, EIF3G, EIF3H, EIF3I, EIF3J, EIF3K, EIF3L, EIF3M, EIF4A1, EIF4A3, EIF4B, EIF4EBP1, EIF4EBP2, EIF4G1, EIF4G2, EIF4H, EIF5, EIF5A, EIF5B, EIF6, EIPR1, ELAVL1, ELF1, ELOC, ELOVL5, ELP1, EMD, ENO1, ENOPH1, ENSA, EPB41, EPB41L2, EPM2AIP1, EPN1, EPRS1, EPS15, EPS15L1, ERAL1, ERCC1, ERH, ERI1, ERLIN1, ERLIN2, ERO1A, ERP29, ERP44, ESD, ESRRA, ESS2, ESYT1, ETF1, ETFA, ETFB, EWSR1, EXOC4, EXOC6, EXOSC10, EXOSC3, EXOSC6, EYA3, EZR, F11R, FABP5, FAF1, FAF2, FAM120A, FAM50A, FAM8A1, FANCI, FARSA, FARSB, FASN, FASTKD5, FBL, FBXO28, FDFT1, FDPS, FDXR, FEN1, FERMT3, FFAR4, FH, FHL2, FHL3, FHOD1, FIP1L1, FKBP1A, FKBP3, FKBP4, FKBP5, FKBP8, FLAD1, FLG2, FLNA, FLNB, FLNC, FLOT1, FLOT2, FLVCR1, FNBP4, FOXJ3, FRG1, FSAF1, FSCN1, FTH1, FTL, FUBP1, FUBP3, FUNDC2, FUS, FXR1, FXR2, FYB1, G3BP1, G3BP2, G6PD, GABPA, GAGE2B, GAGE7, GALE, GALK2, GALNT4, GANAB, GAPDH, GAPVD1, GART, GATA1, GATA2, GATAD2A, GATAD2B, GCC1, GCFC2, GCN1, GDI1, GDI2, GFAP, GFER, GFM1, GFPT1, GGA3, GGCT, GGT1, GHITM, GID8, GIGYF2, GLMN, GLO1, GLRX3, GLRX5, GLUD1, GLUL, GMFB, GMFG, GMNN, GMPPA, GMPS, GNAI2, GNAI3, GNAS, GNB1, GNB2, GNL1, GOLGA2, GON7, GORASP2, GOT1, GOT2, GP1BB, GPALPP1, GPANK1, GPAT3, GPATCH4, GPD2, GPI, GPKOW, GPR4, GPRIN1, GPS1, GRB2, GRHPR, GRN, GRPEL1, GRSF1, GSE1, GSK3A, GSN, GSPT1, GSR, GSTK1, GSTO1, GSTP1, GTF2B, GTF2F1, GTF2I, GTF3C3, GTF3C5, GTPBP4, GTSF1, H1-10, H1-2, H1-3, H1-4, H1-5, H2AC4, H2BC11, H2BC12, H2BC17, H2BC21, H2BC26, H2BC3, H3C1, H4C1, HACD3, HADHA, HADHB, HARS1, HAT1, HAUS7, HAX1, HBA1, HBB, HBE1, HBG1, HBG2, HBS1L, HBZ, HCCS, HCFC1, HCLS1, HDAC2, HDAC6, HDGF, HDLBP, HEATR1, HEBP2, HEMGN, HEXIM1, HGH1, HIC2, HIGD1A, HIGD2A, HINT1, HINT2, HINT3, HIRIP3, HK1, HM13, HMBS, HMGA1, HMGB1, HMGB2, HMGCS1, HMMR, HMOX2, HNRNPA0, HNRNPA1, HNRNPA1L2, HNRNPA2B1, HNRNPA3, HNRNPAB, HNRNPC, HNRNPD, HNRNPDL, HNRNPF, HNRNPH1, HNRNPH2, HNRNPH3, HNRNPK, HNRNPL, HNRNPLL, HNRNPM, HNRNPR, HNRNPU, HNRNPUL1, HNRNPUL2, HOXB4, HOXB9, HP1BP3, HPRT1, HRNR, HSD17B10, HSD17B4, HSP90AA1, HSP90AB1, HSP90B1, HSPA14, HSPA1A, HSPA1B, HSPA1L, HSPA4, HSPA4L, HSPA5, HSPA6, HSPA8, HSPA9, HSPB1, HSPBP1, HSPD1, HSPE1, HSPH1, HTATSF1, HYOU1, HYPK, IARS1, IARS2, ICA1, ICAM1, IDH1, IDH2, IDH3A, IDH3B, IDI1, IER2, IER5, IFITM1, IFRD1, IFT46, IGBP1, IGF2BP1, IGF2BP3, IGF2R, IGL, IK, IKZF1, ILF2, ILF3, IMMT, IMPDH2, INCENP, INTS13, IPO4, IPO5, IPO7, IPO9, IQGAP1, IQSEC2, IRF2BP2, ISYNA1, ITGA5, ITGB1, ITGB3, ITPA, ITPKC, IWS1, JPT1, JPT2, JUN, JUNB, JUND, JUP, KANSL1, KANSL2, KARS1, KAT7, KAT8, KDM1A, KGD4, KHDRBS1, KHSRP, KIAA1143, KIAA1586, KIF2A, KIF2C, KIF5B, KIFC1, KLC1, KLF1, KLF16, KMT5A, KNOP1, KNSTRN, KPNA1, KPNA2, KPNA3, KPNA4, KPNA6, KPNB1, KRI1, KRT1, KRT10, KRT13, KRT14, KRT15, KRT16, KRT17, KRT18, KRT19, KRT2, KRT27, KRT28, KRT3, KRT4, KRT5, KRT6A, KRT6B, KRT6C, KRT7, KRT72, KRT73, KRT74, KRT75, KRT76, KRT77, KRT78, KRT79, KRT8, KRT84, KRT9, KTN1, KYAT3, LAGE3, LAMP2, LAMTOR1, LAMTOR2, LAP3, LARP1, LARP4B, LARP7, LARS1, LAS1L, LASP1, LBR, LCLAT1, LCP1, LCP2, LDHA, LDHB, LEMD3, LENG8, LEO1, LETM1, LGALS1, LGALS7, LIG1, LIMD1, LIN28B, LMAN2, LMNA, LMNB1, LMNB2, LOC102724594, LONP1, LRPPRC, LRRC47, LRRC59, LRRFIP1, LSM12, LSM14A, LSM14B, LSM2, LSM4, LSM5, LSM8, LSR, LSS, LTA4H, LTV1, LUC7L2, LUC7L3, LYAR, LYN, LYPD3, LYPLA2, LYPLAL1, LZTS2, MAGEA10, MAGEA4, MAGEA9, MAGEB1, MAGEB2, MAGEC1, MAGEC2, MAGED1, MAGED2, MAN1A1, MAP1A, MAP1B, MAP1LC3B, MAP1S, MAP2K2, MAP4, MAP7, MAP7D1, MAPK1, MAPK1IP1L, MAPRE1, MARCHF7, MARCKSL1, MAT2A, MATR3, MAVS, MBNL1, MBOAT7, MCL1, MCM10, MCM2, MCM3, MCM4, MCM5, MCM6, MCM7, MCMBP, MCRS1, MDC1, MDH1, MDH2, MEA1, MECP2, MED15, MED25, MEF2C, MEMO1, MEPCE, METAP2, METTL13, MFAP1, MFGE8, MGST1, MGST2, MIA3, MICALL2, MIER3, MIF, MINDY1, MINDY2, MKLN1, MKRN1, MKRN2, MKRN3, MLF2, MLH1, MLLT1, MMS19, MNAT1, MON1B, MORF4L1, MORF4L2, MPHOSPH10, MPHOSPH8, MPHOSPH9, MPP1, MPST, MRPL12, MRPL50, MRPS15, MRPS18A, MRPS18B, MRPS31, MRPS6, MSH2, MSN, MSTO1, MT-CO2, MT2A, MTA2, MTCH2, MTDH, MTHFD1, MTHFR, MTNAP1, MTPN, MTREX, MTX1, MUCL1, MYADM, MYBL2, MYH10, MYH9, MYL12B, MYL4, MYL6, MYLK3, NAA10, NAA15, NAA16, NAA30, NAB2, NACA, NAE1, NAF1, NAGK, NAMPT, NANS, NAP1L1, NAP1L4, NAPA, NAPG, NARF, NARS1, NASP, NAXE, NBR1, NCAPG, NCAPH, NCAPH2, NCBP1, NCOA4, NDFIP1, NDFIP2, NDUFA6, NDUFA8, NDUFAF4, NDUFB10, NDUFB11, NDUFB4, NDUFB8, NDUFB9, NDUFS6, NDUFS7, NDUFS8, NDUFV2, NECAP2, NEDD8, NELFE, NENF, NFATC2IP, NFE2L1, NFXL1, NHERF1, NIBAN1, NIBAN2, NKAP, NLRP2, NMD3, NME1, NME2, NMI, NMT1, NNT, NOC2L, NOL9, NOLC1, NOM1, NONO, NOP14, NOP16, NOP2, NOP56, NOP58, NOSIP, NPC1, NPEPPS, NPLOC4, NPM1, NR3C1, NRBP1, NRDC, NSDHL, NSF, NSFL1C, NSL1, NSMCE3, NSRP1, NSUN2, NTMT1, NTPCR, NUB1, NUBP1, NUCB1, NUCKS1, NUCLEOLIN, NUDC, NUDCD1, NUDCD2, NUDCD3, NUDT1, NUDT3, NUDT5, NUFIP2, NUP153, NUP205, NUP214, NUP35, NUP50, NUP62, NUP93, NUP98, NUSAP1, NUTF2, OAT, OGA, OGFR, OLA1, OPA1, ORC2, OSBP, OSBPL9, OSER1, OSGEP, OTUB1, OTUD5, OTUD6B, OXSR1, P4HA1, P4HB, PA2G4, PABPC1, PABPC1L2A, PABPC4, PABPN1, PAF1, PAFAH1B1, PAFAH1B3, PAGE1, PAGE2B, PAGE5, PAGR1, PAICS, PAIP2, PAK2, PANK4, PARK7, PARP1, PAXBP1, PBK, PBX2, PBXIP1, PC, PCBP1, PCBP2, PCBP3, PCGF6, PCIF1, PCK2, PCMT1, PCNA, PCNP, PCNT, PDAP1, PDCD4, PDCD5, PDCD6, PDCD6IP, PDE12, PDHB, PDIA3, PDIA4, PDIA6, PDLIM1, PDLIM4, PDLIM5, PDLIM7, PDS5A, PDXP, PEA15, PEBP1, PELO, PEPD, PER1, PER3, PEX19, PEX5, PFAS, PFDN2, PFDN4, PFDN5, PFKL, PFKP, PFN1, PGAM1, PGAM5, PGD, PGK1, PGLS, PGM2, PGP, PGRMC1, PGRMC2, PHACTR4, PHB1, PHB2, PHC3, PHF14, PHF23, PHF5A, PHGDH, PHRF1, PI4K2A, PICALM, PIH1D1, PINX1, PIP, PITHD1, PIWIL2, PJA2, PKM, PLAA, PLIN3, PLK1, PLP2, PLRG1, PLS1, PMF1, PML, PMPCA, PMPCB, PNISR, PNKD, PNO1, PODXL2, POF1B, POGZ, POLD3, POLR1G, POLR2B, POLR2E, POLR2H, POLR2M, POLR3C, POLR3D, POMP, POP1, POR, PPA1, PPA2, PPAN, PPAT, PPFIA1, PPHLN1, PPIA, PPIB, PPIE, PPIG, PPIL1, PPIL4, PPM1F, PPM1G, PPME1, PPP1CB, PPP1R10, PPP1R11, PPP1R12A, PPP1R14B, PPP1R15A, PPP1R18, PPP1R2, PPP1R35, PPP1R7, PPP1R8, PPP1R9B, PPP2CA, PPP2CB, PPP2R1A, PPP2R2A, PPP3CB, PPP4R1, PPP5C, PPP6R1, PPP6R3, PQBP1, PRAME, PRCC, PRDM2, PRDX1, PRDX2, PRDX3, PRDX4, PRDX5, PRDX6, PREP, PRG2, PRICKLE1, PRIM2, PRKAA2, PRKAB1, PRKAR1A, PRKAR2A, PRKCB, PRKCI, PRKCSH, PRKDC, PRMT1, PRMT5, PRP4K, PRPF31, PRPF4, PRPF40A, PRPF6, PRPS1, PRPS2, PRRC2A, PRRC2B, PRRC2C, PRSS1, PRUNE1, PSAP, PSAT1, PSD4, PSIP1, PSMA1, PSMA3, PSMA4, PSMA5, PSMA6, PSMA7, PSMB1, PSMB2, PSMB4, PSMB5, PSMB6, PSMC1, PSMC2, PSMC3, PSMC4, PSMC5, PSMC6, PSMD1, PSMD11, PSMD12, PSMD13, PSMD14, PSMD2, PSMD3, PSMD4, PSMD5, PSMD6, PSMD7, PSMD8, PSMD9, PSME1, PSME3, PSME3IP1, PSMG1, PTBP1, PTCHD3, PTER, PTGES3, PTMA, PTMS, PTPA, PTPN1, PTPN11, PTRH2, PTTG1, PTTG1IP, PUF60, PURB, PUS7, PWWP2A, PXN, PYCR1, PYCR2, PYGO2, PYM1, QNG1, RAB10, RAB11B, RAB11FIP1, RAB11FIP3, RAB11FIP4, RAB13, RAB14, RAB1A, RAB1B, RAB27A, RAB35, RAB3GAP1, RAB3IL1, RAB7A, RAB9A, RAC2, RACGAP1, RACK1, RAD18, RAD21, RAD23A, RAD23B, RAD51C, RALY, RAMAC, RAN, RANBP1, RANBP3, RANBP9, RANGAP1, RAP1B, RAP2C, RARS1, RAVER1, RBBP4, RBBP6, RBBP7, RBM12, RBM14, RBM15, RBM17, RBM19, RBM25, RBM28, RBM3, RBM33, RBM34, RBM39, RBM4, RBM42, RBM5, RBM6, RBM8A, RBMX, RBX1, RCC1, RCC2, RCOR1, RCSD1, RDH13, RECQL, REEP5, RELA, REN, REPIN1, RER1, RFC1, RFC2, RFC4, RFFL, RFWD3, RGS3, RHOC, RHOG, RHOXF2, RING1, RIOK1, RIOK2, RNASEH2A, RNASET2, RNF113A, RNF114, RNF115, RNF138, RNF181, RNF20, RNF214, RNF40, RNH1, RNPEP, RNPS1, RO60, ROMO1, RPA2, RPAP3, RPL10, RPL10A, RPL11, RPL12, RPL13, RPL13A, RPL14, RPL15, RPL17, RPL18, RPL18A, RPL19, RPL21, RPL22, RPL23, RPL23A, RPL24, RPL27A, RPL28, RPL29, RPL3, RPL30, RPL31, RPL32, RPL34, RPL35A, RPL36, RPL36A, RPL37, RPL37A, RPL4, RPL5, RPL6, RPL7, RPL7A, RPL8, RPL9, RPLP0, RPLP1, RPLP2, RPN1, RPN2, RPRD1B, RPRD2, RPS10, RPS11, RPS12, RPS14, RPS15A, RPS16, RPS17, RPS18, RPS19, RPS2, RPS20, RPS21, RPS23, RPS25, RPS26, RPS27, RPS28, RPS3, RPS3A, RPS4X, RPS5, RPS6, RPS8, RPS9, RPSA, RPUSD2, RRBP1, RREB1, RRM1, RRM2, RRM2B, RRP12, RRP15, RRP8, RRP9, RSL1D1, RSRC1, RSRC2, RTCA, RTCB, RTF1, RTF2, RTN3, RTN4, RTRAF, RUFY1, RUNDC1, RUVBL1, RUVBL2, S100A11, S100A7, S100A8, S100A9, S100P, S100PBP, SAAL1, SACK1A, SACM1L, SAE1, SAFB, SAFB2, SAMD1, SAMHD1, SAMSN1, SAP130, SAP30BP, SAR1A, SARNP, SART1, SART3, SBDS, SBSN, SCAF11, SCAMP1, SCAMP2, SCAMP3, SCAND1, SCFD1, SCGB1D2, SCML2, SCP2, SCRIB, SCYL1, SCYL2, SDC4, SDE2, SDF4, SDHA, SDHB, SEC13, SEC16A, SEC22B, SEC23B, SEC24B, SEC24C, SEC31A, SEC61A1, SEC61B, SEC61G, SEL1L, SELENBP1, SEPHS1, SEPTIN6, SEPTIN9, SERBP1, SERPINB1, SERPINB6, SERPINB9, SERPINH1, SESN2, SET, SETD1A, SETD2, SETSIP, SF1, SF3A1, SF3A3, SF3B1, SF3B2, SF3B3, SF3B4, SF3B5, SF3B6, SFN, SFPQ, SFSWAP, SFXN1, SGTA, SH2D2A, SH3BGRL, SH3BGRL3, SH3BP5L, SH3GL1, SHC1, SHMT2, SHROOM3, SHTN1, SIRT1, SKA1, SKP1, SLAIN2, SLC12A2, SLC16A1, SLC19A2, SLC1A5, SLC20A1, SLC25A1, SLC25A11, SLC25A12, SLC25A13, SLC25A24, SLC25A3, SLC25A4, SLC25A5, SLC25A6, SLC29A1, SLC2A1, SLC2A3, SLC35A4, SLC3A2, SLC43A3, SLC4A1AP, SLC4A2, SLC7A5, SLK, SLTM, SLU7, SMAD3, SMARCA4, SMARCA5, SMARCAD1, SMARCC1, SMARCC2, SMC1A, SMC4, SMCHD1, SMG8, SMG9, SMIM1, SMN1, SMNDC1, SNAP23, SNAP29, SNCG, SND1, SNRNP200, SNRNP27, SNRNP70, SNRPB, SNRPB2, SNRPC, SNRPD2, SNRPD3, SNRPF, SNW1, SNX1, SNX18, SNX2, SNX4, SNX5, SNX6, SNX9, SOD1, SOD2, SON, SORBS1, SOX18, SP1, SP100, SPAG5, SPAG7, SPAG9, SPATS2, SPCS2, SPCS3, SPEN, SPN, SPNS1, SPRR2D, SPTAN1, SPTBN1, SPTLC1, SQSTM1, SRA1, SRBD1, SRGN, SRI, SRM, SRP14, SRP54, SRP68, SRP72, SRP9, SRPK1, SRPRA, SRPRB, SRRM1, SRRM2, SRRT, SRSF1, SRSF10, SRSF11, SRSF2, SRSF3, SRSF4, SRSF5, SRSF6, SRSF7, SRSF9, SSB, SSBP3, SSR1, SSR4, SSRP1, SSX2, ST13, STAM, STAT1, STAT3, STAT5A, STAU1, STAU2, STEEP1, STIM1, STIP1, STK24, STK26, STMN1, STMN3, STOML2, STRAP, STRN, STT3A, STUB1, STX12, STX6, STX7, STXBP2, STXBP3, SUCLG1, SUCLG2, SUDS3, SUGP1, SUGT1, SUMO1, SUMO3, SUPT5H, SUPT6H, SUPV3L1, SURF4, SURF6, SVIP, SYAP1, SYNCRIP, SYNRG, SYPL1, TACC1, TACC3, TADA3, TAF10, TAF11, TAF12, TAF15, TAF7, TAF8, TAGLN2, TAL1, TALDO1, TARDBP, TARS1, TAX1BP1, TBC1D10B, TBC1D23, TBC1D24, TBCA, TBCB, TBL1X, TBL2, TCEA1, TCEAL8, TCERG1, TCF12, TCF3, TCOF1, TCP1, TDP2, TECR, TERF2, TERF2IP, TES, TFB2M, TFG, TFPI, TFRC, TGFB1, TGM2, TGM3, TGOLN2, THADA, THAP3, THBS1, THRAP3, THUMPD1, THUMPD3, THYN1, TIA1, TIMCC, TIMM13, TIMM17B, TIMM44, TIMM50, TIMP1, TIPRL, TJP1, TJP2, TK1, TKT, TLE3, TLN1, TM9SF2, TMBIM1, TMED10, TMED8, TMEM109, TMEM128, TMEM209, TMEM214, TMEM237, TMEM258, TMEM33, TMEM50A, TMF1, TMOD1, TMOD3, TMPO, TMSB10, TMSB4X, TMUB1, TMX1, TNFAIP2, TNIP1, TNPO1, TNPO3, TOMM22, TOMM40, TOMM6, TOMM70, TOP1, TOP2A, TOR1AIP1, TOR1AIP2, TOX3, TP53BP1, TP53RK, TPD52L2, TPI1, TPM1, TPM3, TPM4, TPP2, TPR, TPT1, TPX2, TRA2A, TRA2B, TRAFD1, TRAP1, TRAPPC12, TRIM11, TRIM24, TRIM25, TRIM28, TRIM33, TRIM44, TRIP12, TRIP4, TRIP6, TRIR, TRMT1, TRMT10C, TRMT13, TRMT1L, TRMT2A, TRPS1, TRPV2, TSC22D2, TSLIG3B, TSPYL1, TSPYL4, TSPYL6, TSSC4, TTC1, TTC4, TTK, TTLL12, TUBA1A, TUBA1B, TUBA1C, TUBA3C, TUBA3E, TUBA4A, TUBA8, TUBB, TUBB2A, TUBB2B, TUBB3, TUBB4A, TUBB4B, TUBB6, TUBG1, TUFM, TWF2, TXLNA, TXN, TXNDC12, TXNDC17, TXNDC2, TXNDC5, TXNL1, TXNRD1, TYMS, U2AF2, U2SURP, UAP1, UBA1, UBA2, UBA3, UBA6, UBAC1, UBAP2, UBAP2L, UBB, UBE2E1, UBE2E3, UBE2G1, UBE2I, UBE2K, UBE2L3, UBE2M, UBE2N, UBE2O, UBE2S, UBE2V1, UBE3A, UBE4A, UBE4B, UBFD1, UBLCP1, UBQLN1, UBQLN2, UBQLN4, UBR3, UBR4, UBR5, UBXN1, UBXN7, UCHL3, UCHL5, UCK2, UFC1, UFD1, UFM1, UMPS, UNC13D, UNC45A, UNG, UPF1, UPF3B, UQCRC1, UQCRC2, UQCRFS1, USO1, USP10, USP11, USP14, USP15, USP19, USP20, USP39, USP47, USP48, USP5, USP7, USP8, USP9X, UTP14A, UTP18, UTP3, UTS2, VAMP2, VAMP7, VAMP8, VANGL1, VAPA, VARS1, VASP, VAT1, VBP1, VCL, VCP, VDAC1, VDAC2, VDAC3, VGF, VIM, VPS29, VPS35, VPS4B, VTA1, WAC, WAPL, WARS1, WASF2, WASHC2A, WDR1, WDR44, WDR5, WDR70, WDR77, WFDC12, WIPF2, WNK1, WRAP53, WRNIP1, WTAP, WWP2, XBP1, XIAP, XPC, XPNPEP3, XPO1, XPO4, XPO5, XPO7, XPOT, XRCC5, XRCC6, YARS1, YARS2, YBX1, YBX3, YIPF3, YIPF5, YKT6, YLPM1, YOD1, YTHDC1, YTHDF1, YTHDF2, YTHDF3, YWHAB, YWHAE, YWHAG, YWHAH, YWHAQ, YWHAZ, YY1, ZBTB17, ZC3H11A, ZC3H15, ZC3H18, ZC3H4, ZC3HC1, ZCCHC3, ZCCHC8, ZEB2, ZFAND3, ZFAND5, ZFAND6, ZFC3H1, ZFP36L2, ZFP91, ZFPM1, ZFR, ZFYVE16, ZKSCAN1, ZMPSTE24, ZMYM2, ZMYND8, ZNF184, ZNF207, ZNF239, ZNF274, ZNF280A, ZNF281, ZNF316, ZNF385A, ZNF428, ZNF444, ZNF473, ZNF480, ZNF579, ZNF595, ZNF609, ZNF622, ZNF629, ZNF644, ZNF687, ZNF696, ZNF697, ZNF768, ZNF777, ZNF830, ZNF85, ZNF92, ZNHIT2, ZNHIT6, ZNRD2, ZPR1, ZRANB2, ZSCAN26, ZW10, ZYX
Column: mmc1.xlsx-Dde_Trial_2-Unnamed_2
Caption: Supplemental Table S1

Paper: PMC9971285 (part 3 of 3)
